Gene lists read by software from the paper's tables and supplementary files (Rummagene). Names were converted to human gene symbols, whatever the organism studied; row order is not kept.

Genes (33): SOX9 PTPN2 PTEN IGF1R APC NTRK3 ERBB4 CDH1 CTNNA1 BCR VANGL2 KRAS SOX2 ERBB2 DDR1 NTRK1 LYN BRAF ABL1 TP53 NTRK2 SRC MTOR PIK3CA LGR5 SOX8 CTNNB1 ERBB3 ABL2 PTPN11 COL10A1 EGFR NF1
Column: Table_2.xlsx-S2_1__Genetic_Alterations-Unnamed_1
Caption: Click here for additional data file

Genes (15): ERBB2 LGR5 SRC FGFR1 ABL1 CTNNB1 CDH1 DDR2 EGFR LYN BCR DDR1 APC KDR PDGFRA
Column: Table_2.xlsx-S2_2_Relative_gene_expression-Unnamed_1
Caption: Click here for additional data file

Genes (43): PIK3CA PDGFRA COL4A2 CDH1 BRAF FLT1 POU5F1 TP53 SOX2 DDR1 ABL1 COL4A1 FGFR1 CTNNA1 LYN APC SOX5 IGF1R VANGL2 LGR5 COL1A1 EGFR MTOR SOX7 ERBB4 ERBB2 SOX8 CTNNB1 BCR ABL2 KRAS SOX9 ERBB3 CDH2 COL5A1 COL1A2 PDGFRB COL3A1 SOX10 FGFR2 COL10A1 SRC KDR
Column: Table_2.xlsx-S2_3_Correlations_Rp_Rs_All-Unnamed_1
Caption: Click here for additional data file

Genes (37): ERBB4 IGF1R CTNNB1 DDR1 SOX2 SOX5 FGFR2 LYN ABL2 SRC CTNNA1 BCR VANGL2 ERBB2 PDGFRA ABL1 KDR FLT1 EGFR SOX9 SOX7 LGR5 APC COL1A2 ERBB3 COL1A1 TP53 COL3A1 BRAF PDGFRB SOX10 FGFR1 COL4A2 COL5A1 KRAS CDH2 CDH1
Column: Table_2.xlsx-S2_3_Correlations_Rp_Rs_All-Unnamed_4
Caption: Click here for additional data file

Genes (35): SRC SOX8 ERBB2 ERBB4 PDGFRA BCR TP53 LGR5 ERBB3 FLT1 KRAS IGF1R PIK3CA KDR POU5F1 CTNNA1 PDGFRB SOX2 EGFR SOX10 CDH1 CDH2 FGFR1 SOX5 LYN APC VANGL2 ABL2 BRAF SOX7 CTNNB1 SOX9 MTOR ABL1 FGFR2
Column: Table_2.xlsx-S2_4_Correlation_analysis-Unnamed_1
Caption: Click here for additional data file

Genes (29): ERBB2 SOX10 LGR5 BCR SOX9 EGFR POU5F1 ABL2 SOX2 CDH2 SOX7 SOX5 APC ERBB3 ABL1 PIK3CA BRAF SOX8 VANGL2 CDH1 LYN MTOR ERBB4 SRC IGF1R CTNNA1 CTNNB1 TP53 DDR1
Column: Table_2.xlsx-S2_4_Correlation_analysis-Unnamed_10
Caption: Click here for additional data file

Genes (23): PIM1 TM4SF1 NUDT3 CDH2 TK1 MOV10 MAP3K10 EVA1B SNAPIN NXF1 SHC1 HNRNPL VIRMA SNRNP40 TNFRSF10B CDC37 UBQLN2 CDH1 RGS2 MAPK6 HSP90AA1 ERBB2 TTR
Column: Table_2.xlsx-S2_5_BioGRID_Table-Protein_-_Protein_Interactions
Caption: Click here for additional data file

Genes (648): CTNNA3 GLOD4 VAMP3 ANK3 AHSA1 MAPRE1 GALNT12 ADAM17 UBC NUMB USP8 TPD52L2 TMPO CAST PPP1CA BZW1 ZFYVE16 CFTR SPTBN1 CNN3 CSNK1A1 SH3GL1 CNOT12 SLC1A5 NOTCH1 EBNA1BP2 EPB41L3 RAB10 BAIAP2 FLOT1 CSNK1D CCS PHLDB2 PDLIM5 NECTIN2 EIF3E SFN NHERF1 DCAF4 SCEL GOLGA5 GOLGB1 PAK6 MARCKS IVL PKP3 NANS NCK1 GOLGA8B STEAP3 HSPD1 FERMT1 PDAP1 RPS2 PDLIM1 ANXA4 VASN POF1B XRN1 ABCF3 SHB EPS15 VCL CALD1 DOCK9 RANGAP1 MARK2 SPTBN2 PTPN1 ACTN4 NIPSNAP2 PCMT1 CDC42EP1 DDX39B KIDINS220 SSH3 GGA3 KIF5B RPL7A PSMB6 SH3RF1 PAG1 PTPRD LARP1 PDXDC1 CORO1B CDCA8 STAT1 MYO7A ESYT2 DAAM1 IL6ST EEF1D ACTG1 RAN VEZT TUBB4B MDM2 DHX29 SNAP29 DBN1 DST NKD2 PARK7 ZDHHC5 ABLIM1 IRAK1 CDK8 SND1 HSP90AA1 MYO6 FAM91A1 EIF4G2 CDKL5 HSPA5 PKP4 CAPZB SPAG1 ADD1 MPP7 PLEKHA7 ACBD3 LGALS3BP SCARB1 ZC3H15 PATJ LIMCH1 AAK1 WWOX GIGYF2 SORBS1 EHBP1 TWF2 VSIG10L SYNJ1 TXNDC9 ZNF185 CHMP5 GAB1 DNAJB1 TMOD1 RELL1 RPL6 RB1CC1 SH3GLB2 EPS8L2 SFRP2 LLGL1 NSFL1C UHRF1 ARPC2 CLINT1 VMA12 UACA CAPS SET ANP32B PKP2 TTK IGBP1 POLR2E EPB41 CIP2A GSPT1 PPP1R37 STK38 NFE2L2 LMO7 CCDC43 KRAS CCDC85C PLSCR1 GM2A JUP TAX1BP3 GOLGA2 FLNA PALM2AKAP2 PAK4 ARVCF IST1 AGFG1 BZW2 EPN3 GIPC1 USP43 EHBP1L1 KRT8 YES1 GCN1 RPL15 IGF2R TTC7A ARHGAP5 GPC1 PPP1R13L PIP5K1C FSCN1 KLF4 ARHGAP29 DBNL CAMK1D CEMIP2 CLIC1 PLEKHA2 PSEN1 DAB2IP SDCBP PDLIM7 PKM MARVELD2 NUMBL YKT6 SACK1H EPS15L1 CDC27 ANLN TMEM51 SWAP70 DDX6 KTN1 FRS2 EIF2S3 CC2D1A PACSIN2 E2F1 MPRIP LIMA1 LRRFIP1 MAP4 ESR2 DLG1 HDLBP CXADR NUDT5 NHERF2 CDC42EP4 FAM110A SEC24B LRRC7 WIPF2 CKAP5 MAGI1 PPFIBP1 TWF1 GNA12 TJP2 USP6NL TP53BP2 RPL24 NEBL HDAC1 AFDN OLA1 LSR XRCC5 EPHA2 CTNNA1 EIF4H SKP2 CLMN LRATD2 CA9 ABI1 KRT1 ELMOD3 PARD3 SIPA1L3 CGN SNX1 HSD17B3 STX4 CARMIL1 ERBIN EPN2 PTPRG AP2M1 AKT1 TRIM29 HSPA8 PLEC ARFGAP2 EXOC3 EIF5 KANK2 GCOM1 NECTIN4 PCDHGC3 NLRP2 PRDX1 STAT2 LUZP1 EP300 GORASP2 ARFIP1 CTNNA2 ARHGAP23 TRIM25 FER CTNNB1 NFKBIE ARHGEF12 S100P KIAA1217 VAPA PTPRJ H1-10 FYN SCRIB PRDX6 MRE11 SLC2A14 HSP90AB1 CASKIN2 TBC1D22B MRTFB EPB41L1 EVPL CDC42 MET SNAP23 ZG16B RPL29 ILK MYH9 ALDOA NOTCH3 ARHGAP21 EZR PLCB3 IQGAP1 NDRG2 COL17A1 ANXA2 PFKP YWHAB ARFIP2 TANC1 HYCC1 ARHGAP1 TMOD3 IDH1 EIF5A YWHAE CRKL CDH1 PPP1R13B EPS8L1 FTH1 PCBP1 UBAP2 PAH SRC LRRC57 HSPA9 NOTCH2 NAV2 ANXA1 YWHAZ ELFN2 HNRNPK TPD52 ARHGEF16 CSE1L ARGLU1 SERBP1 KRT9 HCFC1 DDR2 SCYL1 NGDN TES N4BP1 SBSN HSPA1A FLNB MARK3 USO1 MAVS UNC45A GNA13 MSANTD3 RARS1 RPL14 SYNJ2 CD2AP SLC3A2 SRCIN1 LPP VASP BSG RAB8B PALM3 ACADVL TUBB DDX3X ISYNA1 EHD1 EEF1A1 SLC4A7 SLC9A1 CIAPIN1 RACK1 SRGAP2 RPL34 STXBP6 FGFR1 SH3D19 TBC1D10B HRAS ARHGDIB CBLL1 EFHD2 PFN1 ADGRL2 SH3KBP1 PPP1R18 CREBBP CCT8 NF2 STK24 SLC16A3 PROM2 DAG1 RPL36AL SVIL TAGLN2 TGFB1 SPRR3 PGRMC2 RNF43 STX5 SNX2 EHD4 RPS26 BCL2L2 C1QBP ACTN1 LBR CDCA3 DIAPH3 ITGB1 ATIC UBFD1 NHS GOLGA3 ARHGAP18 LAD1 DENND4C CCDC120 TMEM87A PKN2 CAPG RHOA NHSL1 SLC30A1 CTTN KDF1 ATP2B1 SHANK2 INPPL1 LMNA DDR1 INS EIF2A MACROH2A1 OCLN HECTD1 RPL23A EMD CAPZA1 PLSCR3 RAB1A LASP1 RAB11B HDAC2 BAIAP2L1 PAK2 NUDC LYPLA2 KIAA1671 RSL1D1 ADAM9 CHMP4B SIRPA ESYT1 PUF60 MAP2K1 VAPB SACK1B RPL36A GMNN EIF4B PEAK1 ARPIN CD99 SLC12A2 CBL ADD3 EIF4G1 SLK KLC2 PLEKHO2 UCHL3 PAICS TJP1 CDH3 USP15 COPG2 WASF2 NECTIN1 SPECC1 EPB41L4B FASN SNX9 H3C1 BAG3 JCAD ITGAE MB21D2 VCPIP1 ARHGAP32 NIBAN2 ASAP1 FAM110C PI4KA GPRIN1 ATXN2L RAI14 CRK ECT2 RDX EEF2 SLC38A1 TRIP11 EEF1G LDHA HEMGN TBC1D10A BRCA1 GAPVD1 SCYL2 RAPH1 SMAD7 TGM2 KCNN4 USP9X CTNND1 MAGI3 NHSL3 UTRN MINK1 PARVA HLA-C ZYX SNX5 BMPR2 PICALM ERBB3 SH3PXD2B STX17 CTSB NDRG1 ZNF510 SHROOM3 FMNL2 FNBP1L ITGA6 CCNB2 FAM171B PPL NCK2 SH3GLB1 PLEKHA5 MICALL1 CCSER2 F11R RTN4 RAD17 RANBP1 SPRED1 LZTS2 DSG2 ZC3HAV1 SYT7 SNAP25 PHACTR2 PTPRS PLEKHA1 PKD1 TENM3 PHACTR4 GSK3B ADCY9 AJAP1 PCDH1 COBLL1 ELP4 ERC1 PLIN3 PPME1 SHTN1 TTN ATP2B4 ERBB2 MYO1B DVL3 DLG5 MACF1 JPT1 MACC1 NIPSNAP1 KEAP1 TRIP6 CRYAB LRRC59 EGFR RUVBL1 PCBP2 PTPRM SYAP1 MAPK3 CANT1 DSC3 TLN1 SPTAN1 MPZL1 S100A11 CNN2 NOP56 NUP214 ENO1 YAP1 AHNAK STIM1 RNF2 GPRC5A HYCC2 ITPRID2 FMN1 PLEKHA6 KRT18 EFR3A PXN CASP3 RPL37 CHMP2B ABLIM3
Column: Table_2.xlsx-S2_5_BioGRID_Table-Unnamed_7
Caption: Click here for additional data file

Genes (1770): XPOT SSR1 DSG2 EP400 MED4 PHGDH TECR CPD KLC1 MTX1 ANXA5 RHPN2 DARS1 NAA11 PICALM RAP1GDS1 NECTIN2 ACSL3 GPRC5B RASAL2 EGLN1 POLR3F SRRM1 YTHDC1 ADCY9 URB2 SQSTM1 TNIK COL3A1 SPACA7 EIF5 RSBN1 ZC3H13 SRP9 ADCY3 HNRNPK UACA DOCK9 SDK2 NUP93 KIAA0040 ZNF189 KANSL2 ZNF260 INA KARS1 TSPAN15 GRWD1 OSBPL6 CCDC25 HSP90AA1 RAB7A PCNT LMAN1 S100A7 SOS1 POLA1 NCAPD2 RTCB CA12 FAM171A2 RPS4X SLC4A8 NOX1 GCM2 CNOT12 PROM1 NDRG1 PIGU TXLNG SYTL4 NSFL1C IGSF21 MAP4K5 FNDC9 SLC2A1 KIN MOCS2 SLC7A5 F2RL3 MTM1 RAB1A SLAMF8 RGL2 NUBPL YWHAE HMGCR COPS4 TXNL4A POLR2B MIS18A PIK3R2 UQCRC1 RBFOX1 ATP6V0D1 SLC1A4 STX10 LNPK HEMGN EPB41L1 NONO RPS6KA1 STIM1 DNM2 ACIN1 PPFIA1 ITGB1 GNAI3 ARHGAP1 PRRT4 MARK3 RPL35A PGRMC2 TMEM109 RPL6 PATJ PLXNA1 TCAF2 PLK1 SPTAN1 RAF1 SLC38A2 KIF16B F11R NUP155 SNW1 RALA ATP6V1D MFN1 SPRY2 CDKL5 PSMG4 ATR RAB27A RPN1 PTPN13 SH2D4A GGA3 CCT5 LMNB1 UQCR10 UNK NAA15 SH3PXD2B PKP3 DIAPH3 HMOX2 FNBP1 GNAS SFPQ TRIM13 CISD1 FIP1L1 CRNKL1 SHISA2 ATP5F1C HCK RP2 GNA11 NOP56 NHEJ1 FRS2 HSPA9 COX4I2 SAP18 GOSR2 SLC7A2 POLR2C NOP2 ABCD3 SEC13 EDA2R VAMP2 CRLS1 RPS6 ZC3H18 TUBG1 INMT QDPR CATSPER1 KMT2A EIF3C SIPA1L2 ANKRD26 TMEM209 UNC5C PPP1R9A HBZ EIF2B3 TRIM28 SYNCRIP NUP62CL ATP10D EEPD1 PI4KA THOC1 KDM2A WDR25 WRN ENY2 PGA5 KDM3B ARID1B KDSR UBE2H TANGO6 GPRIN1 SHOC2 VAPA NDRG3 ZDHHC8 TIMM50 THRSP LTN1 CDK14 WDR20 NDC1 SLC6A9 IPO5 RALGAPA2 STX5 EPB41 ARAF GGPS1 SEC14L3 MINK1 CHCHD3 SLC3A2 SLC29A1 CDHR5 INTS3 STK32A IPMK MEAK7 SNTB1 GLI3 STX3 MYO1B FAM135A EPHA7 EIF1 TP53I11 WDR47 CCDC47 SLC4A7 PTPN1 CIBAR1 KIF4A TULP3 NEDD4L VNN1 PIK3CA PDLIM4 LIMA1 NDUFAF2 PARPBP CLDN3 WDR37 CCNB2 SBF1 SLC4A2 ICMT DAG1 SLC9A8 SPATA17 RUFY2 VRK2 NOL3 SLC26A2 USP9Y MARK1 MT-CO3 DOCK5 GRIP2 ANKRD11 SPG21 CORO1C PRR5 CCDC171 GPI TSSK1B LRP4 PSMB4 PKN2 RPGR RAB6A SPAST SLC33A1 WDR83 TRIP12 PFKP SHCBP1L AFG2A GPR107 HSP90AB1 PRORP TRIM39 TRPM4 TBC1D10A CTNNA1 LBR MSN ESS2 ANP32A APBB1 RPS11 PLXNA2 RAB14 KRAS CLCC1 TPD52L2 OSBPL10 PAK2 AP4S1 USP30 DTD1 MAK SLC43A1 IL1RAP GPR50 ARNT UBE3B VPS45 SNAPC4 ATP7A CCDC88A DIAPH1 HSDL2 IGF1R HIGD2A RUVBL1 TPP2 NUBP2 CYB5R1 FBXO5 ARPC2 DDX47 NOP58 FGFRL1 JPH1 SLC2A3 EPHA4 FCF1 DHRS7 VMA22 DCAF1 MPZL2 PTGR2 ADGRG1 THRAP3 CAVIN1 ABHD5 NMNAT1 CELSR2 EMID1 HNRNPA2B1 SNAP29 RPL22 LGALS3 SUV39H2 GJA1 MACO1 EIF1AD SMC1A SACK1B VAT1 PAK4 SNX3 GABPB1 PKLR NLGN1 NECTIN3 CTDSP1 BSG ITM2C CFAP20 ARHGEF26 NDUFS1 MVB12B HTRA3 ACADSB MID1 MAGI1 RPL21 YAP1 RPL4 RASL10A EPHA3 TMEM214 IGF2R NF2 PLIN2 BMS1 ZDHHC20 MMGT1 DDX3X CFL1 CCT7 NHERF2 EEF1A1 EIF6 ANAPC10 ACACA RICTOR GMPPB XRCC6 NEK1 IGHMBP2 SNAP25 DIP2B TGM1 DNAJC16 HYCC1 ZFYVE9 RFX4 TMEM237 MRM3 AFTPH SCAMP1 PSMD12 EMD DYNLRB1 PREX1 NXF1 CHAF1B LRRC57 PMVK LRRC32 ATP6V0C TBC1D5 VAPB EHD4 FANCC RRS1 SLC39A6 USP50 SLC20A2 FRAT2 UBE2I CFTR ARL13B SFT2D2 TBCD CSNK2B FMR1 JAK1 MICAL3 RAC1 EFNB1 TMEM115 ANXA1 STX8 CDC42 MT-CYB LRP8 GTF3A LSR DDX50 COLEC10 RAB21 TKT PLA2G2A TMEM177 ZCCHC9 RPS9 CLP1 BTK PTPN14 RPL5 VTI1B FRAT1 EPB42 PLEK2 RIMS1 SHANK3 WDR62 SAMM50 ASB16 KCMF1 XPR1 MYH9 ACTR2 RAD1 RPS13 NAPA MTCH2 RANBP1 RALGDS RFTN1 TBC1D3C EFNB3 TAF1 FLOT1 FERMT2 SLC6A15 TMEM97 TRAF6 TOR1AIP1 RPL7 RPL17 ILDR2 CFDP1 MVB12A FGD1 YME1L1 ZC3H15 ACSM4 MAP2K1 RPAP1 UBXN4 SLCO2B1 IMP3 DCTN2 TWIST1 CDH1 PMAIP1 SPTBN1 MFHAS1 LZTS2 RGP1 WRAP53 VWF VPS13C TUBGCP3 ALKBH7 CYB5B KRIT1 ATP1A1 OR2H2 ITGB5 CARM1 MNDA PLLP RAD51AP1 EPB41L2 CCT2 ERCC3 ZNF85 ABI1 ZFPL1 CD96 UBE2J1 AGR2 PARVA DCLK2 PLXNC1 GRPEL1 PPP1R37 ZBTB12 CLEC11A CSPG4 GSPT1 BARD1 ASPM IMP4 PLCB3 TENM3 CSNK1A1 PODXL PKP2 CTNND1 DLG2 SNX5 NECTIN1 DTNA RELN UTP6 TAF3 TIAM1 LRRC8A PLEKHA1 EPS8 NEXN STON2 FAF2 FBL AHCYL1 SDK1 UBAC2 DOCK11 AMIGO2 ANKRD50 IQGAP1 GRB2 COPS7B PPFIBP2 ZNF584 DRG1 GNL3L CSE1L WDR6 EMC8 RRAGC SCRIB TACC1 BLZF1 CAMLG CPNE8 PPP2CA PRMT5 VANGL1 AKAP12 SPRED2 NMBR GAPDH BAIAP2L1 RALGAPA1 STOM RPL18A PINK1 DGKD ENO1 CREG1 NISCH RAP1A RFC5 ORC2 EPHB4 HOXB5 PTPRG SMNDC1 CHP1 PPAT ADCY6 IBTK FDPS GSDMC USP17L12 CCNA2 KPNA2 HSPA14 ELP1 HMGN2 TMEM222 LUC7L2 HEPH SFT2D1 LRRC1 FERMT1 PACS1 ITGA6 UHRF2 LZTR1 SLC30A7 DUSP22 TTC31 CPNE3 GNAT1 ANO10 KIRREL1 SRPRB UBE2R2 ATP13A3 HSCB NOTCH2 MBOAT7 ERBB2 ROBO1 OLA1 RAP2C FAM171B SNX9 HNRNPA0 RPL27A SLC12A6 TTK SNAP23 XPO1 RPS19 PPP4C GEMIN6 BRK1 IQGAP2 EMC1 RHOA SVIL NF1 G3BP2 TMPO GOSR1 TBL1XR1 ST13 LNPEP STXBP6 TMEM94 S100P ESYT1 BTN3A2 GEN1 SPECC1 LRP2 COCH UBA1 ABCC1 RRP36 BFSP1 PRR15L TGIF2 JMJD4 GTF2E2 PHF5A USP32 ATP5F1A GAB2 PPP1R8 PKP4 EFNB2 ABHD12 MPHOSPH10 PAWR NRXN3 RPS28 RRAGD CCDC120 HARS1 CARMIL1 MPP7 ITGA5 TTC21B NR5A1 DDX27 LAMTOR1 CEP55 CD99 TXNRD2 SOAT1 GDF10 MRC2 EXOC4 RAB11A ANKS6 PSEN1 GOLIM4 DLG1 RASSF2 GLE1 AUP1 PREB DHFR SLITRK5 RRAS2 DSC2 SYT7 TMED8 TNS3 EIF3D GMPS PGC CYC1 EEF2 RAI14 SNX2 WDR77 TNPO1 NBN HRAS EFR3B ERCC2 IL24 CDCA8 TBC1D9 CCT3 PRKCI SIPA1L1 ROCK2 TRIO SPRY4 PHACTR2 SRSF1 SRGAP2 UPF3B TNRC18 PHLPP1 MRPL49 PSD3 ANAPC1 TMEM161A THG1L SFN CLCN7 PAPPA2 UBE2L6 RPF1 SF3B2 EIF4A3 SEMA4C LRRC59 TYMS ELAVL1 CD44 MDFI NCKAP1 AAAS BRAF RACK1 IARS1 DTYMK BCAP31 CD276 HNRNPC ATP2B4 WDR13 CTNS COPS8 UQCRC2 EIF4G2 WDR36 RABL3 EBLN2 ATP2B1 PAG1 POR NFYB PML GRK6 AHCYL2 RPS27A ZNF764 UTRN TRAPPC1 BRF2 HOXD1 DHX38 AKAP5 EPRS1 CAPZB EPB41L3 HGF SLC26A6 PLEKHA7 TMEM230 ERH UNC5B RHBDL2 RFT1 DNAJC1 NSF PLCD1 RPP25L PSMD11 EEF1AKMT1 SLITRK2 DNM1L SERPINB5 MAP4K4 RILPL2 DNAJA3 OIP5 PTK7 SPSB1 ACSL4 MTG2 VPS26A CLCN1 DHX9 UBE2D1 FAM171A1 FREM1 NAV2 MACF1 MPZL1 CSNK1G3 TIMM22 KTN1 VAMP8 USE1 NOL4 SAR1A ABCC5 AGER WARS2 DNM3 SLC4A4 KRT32 CNOT1 TOMM22 RPTOR NQO2 SH2D3A HNRNPF POT1 RPL11 HSPB1 ALCAM RAB11B INF2 PIP4K2A CDH5 PON2 PANX1 CDCA3 ULBP1 MRPL46 C2CD4C TUBGCP4 MAT1A SLC35A2 OLR1 FAM219A SUPT16H CPSF1 TMED10 SYTL2 TEAD2 LRRC4B CNOT9 PSMB6 FLVCR1 EHBP1L1 C2CD5 PLXNB2 EPB41L4B NOTCH1 KDM5B UBXN6 COPE RPS2 BCL2L1 ZDHHC5 TTI2 TOR1AIP2 MVP JAG1 PRXL2A FOXR1 AURKB CXCL16 PPIF PODXL2 TNFSF13 UBA52 UBXN8 PSMA3 PSMC1 SLC19A1 FCGR1A WDR41 SNRPF SNRPN KIAA1549 INO80E ANAPC2 WDR74 ITGB6 SNRPD2 OAS1 VASH1 IFNGR1 METAP2 JAG2 TIMM13 MORC2 CTTNBP2 BCLAF1 LRRC10 CWC22 SRPK1 ZMYND8 DR1 IL6ST IPO7 SRRM2 CTNNB1 SPNS2 SEMA3C VGF NAA10 CNNM4 MET SHC1 SYNJ1 CHMP7 WDR44 EPHA1 VANGL2 NUMBL PLEKHO1 STEAP3 KNL1 PHB2 FCHO2 HSPA8 USP6NL HUWE1 DIP2A PPFIBP1 PLCH1 CENPK SRP54 CEP104 HSD3B2 PSMB5 MTMR1 EIF3A USP6 NAB1 ATP11A RPS25 ENPP4 ARHGDIA SLC16A1 CKAP4 USP31 FRMPD1 EIF2S2 CCDC112 BMPR2 SLC5A3 DCBLD1 SEC61A1 PPP6C CNNM3 ZBED3 H3C14 CYFIP1 AKT2 RNFT1 EIF3E OCRL MTX2 LCE5A PFDN5 MBD3L5 DDRGK1 STXBP3 PTTG1IP BCAS3 SCD EEA1 MAGOH RPS14 ATXN7L3 RBM39 TBC1D10B TFRC NAGS CDK1 CDC73 POU2AF3 CAND1 ELMOD3 TMED2 ERICH5 FARP2 SLC22A5 PPIE CDIPT PLEKHA2 IPO11 VPS13A SLC12A7 CYCS SPTBN5 ESYT2 EIF2S3 KCTD12 CDC42BPA UBE2M COBL ANKS1A AGAP1 CCDC6 TTC27 GJC1 CUL3 POLR2G CXADR ARHGAP32 EPN1 TOMM20 TMEM9 SLC6A8 ALDOA PLPP3 FBXL20 SLC12A4 PAM RPL30 EPHA2 PSMD2 ABCE1 VEZT DENR EXOSC4 COX6C EEFSEC TVP23A OSBPL8 ATL1 RELL1 MCPH1 DDX51 TAS2R5 WWC1 ERBIN SOD1 OSGIN1 USP33 EMC7 ETF1 CCIN NXT2 UFL1 RPS6KA3 CDC27 CDC42EP4 CACHD1 SIRPA UBIAD1 RHBDD2 BCL2L13 FLNB TTN SPTBN2 ITM2B DEPDC1B ZFYVE16 PAF1 RAPH1 CEP89 MRPS11 SF3B4 TRIM44 HSD17B12 RPE CDK17 PRPF19 CTNNAL1 ZMAT1 KLRG2 FTSJ1 PHLDB1 EPHB2 P2RY6 GNG5 SERPINH1 LSM5 IGFBP3 RIN1 PDE8A TMCO1 LPCAT1 NOC2L SURF6 HINFP SH3BP4 SSBP1 PPP3CB PDZK1 SLC39A10 SOX4 LRP6 MAPK1 SAE1 MARCKS DDX24 SCAMP3 STX12 SYPL2 TMEM165 MYH8 VPS51 BTRC DIDO1 ZC3HAV1L CHMP6 RPL22L1 ABI2 PIP4P1 ARHGAP31 GATAD2A ADD2 KLHL25 MECR SLC30A1 PIK3R1 SLC15A1 NADK SLC7A11 LLGL1 YKT6 MAPK13 C6 ELAC2 EI24 SLC38A1 CDK16 TJP2 DOCK8 CYP11B1 RAB11FIP1 BCL2 PHLDB2 DAB2IP BIRC5 AP2M1 ATG16L1 RPL8 FBXO36 PLSCR3 NSDHL RTN2 SORBS3 ADAM9 TRIM3 HK1 CLINT1 FHIP1B ABCB5 TANC1 CD46 GLP2R GATA6 RPL18 PARD3 TMEM248 WFDC12 ZNF493 CDKL3 NAT1 MLF2 AAMP DARS2 ARVCF FLRT3 PEAK1 OXR1 SYVN1 GYPC RNPS1 PALD1 RNF185 SLU7 LEMD3 CDK8 PCDH7 MAGEB1 EXOSC10 GALNT17 TBL2 VKORC1L1 MYH10 PLEKHA5 ALKBH3 SAMSN1 SLC12A2 POLR1A KCNB2 SCARB1 NUP205 IGSF3 SLC30A6 HLA-C CALM1 S100A8 PSKH2 CDC42EP1 STT3B RHBDF2 PPP1CC ADAMTSL5 MTMR10 MTOR ARHGAP39 UBTF PLD3 LAMTOR5 PLSCR1 TMX1 CANX PNN RPL15 STX7 ANAPC11 ABCC2 PITPNM3 ATP6V1G1 RAB13 TRPM7 TFIP11 CDKAL1 NDUFA9 CSNK1G2 SMPD4 PLEKHA6 LMLN DLG5 FGD6 DST EIF5B UBE2N MYL6 KPRP UTP4 CLNS1A CACNA2D2 AK6 LPAR1 FEZ2 USP17L19 NUDT9 FKBPL MOB3C RRP9 DSC3 TUFT1 FDXR ARPC3 ITCH BCAS2 KIAA0319L SULT1C3 POLR2H KLF16 GON4L BCORL1 TRPV2 SMC6 SLCO4A1 PHF7 POLM RALBP1 ARAP2 ABCB1 NOL8 RBBP6 DDX43 LSM11 SEC22B NUP98 ZCCHC14 BCS1L NEO1 CYP51A1 PSMB2 KIF2C PSMA5 ANAPC4 DNAJC17 FMNL2 KIDINS220 CCNY SLCO3A1 PTPRJ NEDD1 HNRNPR DOCK7 ADGRL1 RGCC IARS2 ANKRD13C CARMIL2 APP ROCK1 FLOT2 TMEM87A JUP GRAP2 KDM8 GPRIN3 DIRAS3 OSBPL9 PRKAR1A TPT1 RDH8 YBX1 ZC3HAV1 PIK3CB MARK2 EXOC3 CALR NKX6-3 NOP16 MAPKAP1 COPS5 ZNHIT6 COX7B ABLIM1 DCTN4 EIF2S1 EIF3I RCHY1 PTPRM ZDHHC17 PHAX PRPF6 DLG3 OR4K1 RASGRF2 RBBP5 COX6B1 FBXW7 NIBAN2 CADM1 LCP1 RPL23A SYAP1 SLC6A6 POLR3B COPS2 MDH2 RAB23 MEMO1 FLRT2 STIM2 FAM50A ARL4A RNF40 FLII URI1 CABLES1 HYCC2 PRPF31 BUB3 RPL32 SLC39A14 ROBO2 KREMEN2 SHB TAOK2 FMN2 SLC30A4 TJP1 CTCF RPL3 NGB SEC23B CDC42BPB PARP12 CCNYL1 SPCS2 SEMA6D RPL37A SLC1A3 ARL6IP5 CDC5L MRPL37 ATP5F1B CWF19L2 RFESD CASKIN2 DOCK1 RPF2 RPS20 NPRL2 PLCB1 SEC61B CCT8 NUP37 PALM2AKAP2 TRMT61B IRS4 EXD2 NAE1 SNX6 DPAGT1 DNTTIP1 APLP2 SLC1A5 GABPA SLC9A1 ROR2 ADD1 STON1-GTF2A1L GNB2 SLC29A2 MPP1 MAP4K3 PDZD8 PSMB1 TUB NCKAP5L MICALL1 PALM OSBPL3 HSPD1 NCAM1 SRC ITSN1 SDAD1 KIAA1217 ADD3 OSBPL11 HSD3B7 MCL1 LTA4H THOC6 AFDN ZDHHC18 RCE1 NRAS C2CD2L ADH6 SEMA6A PACSIN2 RLF ST14 SMC3 EXOC1 CCL5 INSR FUNDC2 ANK3 CEP57 PDE4DIP ITGA2 PRPF3 NUCLEOLIN PSMC3 A2M NAV3 STX4 TRIM36 TK2 CDC16 SUSD5 STX17 PABPC1 VAMP7 CEMIP2 GPRC5A MFAP3L YWHAB RPS6KA5 ZGPAT SC5D RALGPS2 IREB2 ABL2 USP4 ANO6 YES1 ATP5PO MPDZ MVD DHCR7 CIBAR2 DHRS7C PRPF4 BRIX1 DNLZ PPP2CB RPL10 RPS29 EHD1 SLC7A1 CAV1 PIN1 LYN RBM8A SLC31A1 SRPK2 SRPRA NDUFA13 CISD2 GNA13 POLE2 PSMB3 SRP68 NOS1AP POLE PALS1 EGFR FFAR3 SLC20A1 YWHAZ TNFRSF10B SLC7A6 TRIM25 VMP1 SLC23A2 CSRNP1 UXT SNAP47 GORASP2 SPCS1 EFR3A GOLGA8O LIN9 KCNH7 FAM234A EHBP1 RASSF5 SDCCAG8 STX18 NOG PSMD14 OCLN EZR EPB41L5 LIN7C TCEA1 ROR1 PTRH2 EFCAB12 SCFD1 GTSF1 MARVELD2 RPL24 BAIAP2 RAB11FIP5 VMA12 SLC11A2 AP3M1 ZBTB5 TBC1D8 PRPF8 EPN2 PNPLA4 TYR CLDN1 ARC HKDC1 PLCL2 ISY1 ADAM22 CHN1 USP17L21 TMC1 CWF19L1 SCAP DCAF13 DYNLL2 ENPP5 WASF2 ARHGEF35 CRNN MATN2 KMT2E MYO1E RPL12 VAMP4 DPH5 SACK1F SIGIRR PHB1 TRAPPC2L LLGL2 USP11 DDX1 LDB1 GSTA5 TMX4 PHF3 SPTA1 ATP6V0D2 ARF1 BASP1 PHACTR4 SPAG1 ACVRL1 PLP2 DGKH ACTG1 HLA-A FARP1 ISCA2 NHSL3 PSMD5 NUP107 PPAN-P2RY11 POLR2A TUBB3 HCAR1 POLR3A HM13 PGRMC1 MOB3A CD83 ADAR PDXDC1 DDX20 STT3A RPL26 PCLAF ARF6 SEMA4D PTMA TTPAL ADAM10 ZC3H10 ADIPOR1 WLS PCDH9 TC2N RPL31 RPA2 PLD1 RPS18 TEX10 KDF1 XRCC5 PELI3 PTPRF PIP5K1A U2AF2 NCBP2AS2 ACBD3 STK10 AHCTF1 VAMP3 ANK2 PIK3CG LMO7 MYLIP TSC1 HMOX1 RER1 GNAI2 FAM91A1 SPTY2D1 POGLUT2 DLGAP4 RPS3 ZNF726 ARHGAP12 SMG6 ORC3 PSMA1 SACK1D TMOD3 FANCA TMEM51 SELENOS LARP7 GAB1 NHP2 ADGRL2 MCAM CASK SRP14 MRPL30 CAP1 RBPMS GNA12 LYPD4 TXNDC11 RBM14-RBM4 MYO18A MARCKSL1 EIF3G GTPBP4 ITM2A SEH1L GARIN5A UQCR11 ARHGAP21 MYO1D CCDC8 GPRC5C BAG2 NOP10 OCIAD1 RAPGEF6 MTNR1A CNP JAM3 TAOK3 ODAD1 CDC23 LARS1 STX6 ATP6AP2 WDR76 NUMB ADCY8 SOWAHC SENP1 NKRF DCUN1D3
Column: Table_2.xlsx-S2_5_BioGRID_Table-Unnamed_14
Caption: Click here for additional data file

Genes (118): PLEKHA4 IGSF21 GABRR1 AP2A1 CRK RDX RAD51 CSNK1A1 CFTR AFDN DPF2 NINL ANK3 AP2M1 COMMD1 JPH4 SEC13 SCAI RAB2A SPAG9 GRK5 ATG7 USP1 NUMB CLTA HSP90AA1 EZR RSPH9 PTPN3 PIK3R1 WDR48 HSCB ARHGEF39 RAC1 TRIM66 UNC119 PFN1 PXN ERCC3 CSNK2A1 VIRMA RB1 NTRK1 CCDC183 ERBIN RHOA PLK1 SHC1 SMG6 RIGI MCM6 PTGES3 HOXA9 TP53 ESR2 GAB2 AP2B1 CDC42 SOS1 PIK3CG ACTR1A RHOB SQSTM1 HSPA8 PIK3R2 CEP128 TSG101 HOOK3 MYC CRKL IL3 NAGK BRPF3 HSPD1 TULP3 ATG10 UBASH3B MAPRE3 SLA2 TRIM25 INPP5D VPS28 PDZK1 MAOA DOK1 CTNNA1 XPO1 PTPN6 ABL1 FES DCTN2 UBC HSPA4 HIF1A SP110 SYNC CSNK2A2 STUB1 MCM2 VASP LNX1 TAMALIN USP15 CBL HNRNPL WEE1 CSNK2B ATG3 CEP135 HCK EGLN3 RECQL4 CECR2 KIT GRB2 MCM4 LRRK1 SAMD4B
Column: Table_2.xlsx-S2_5_BioGRID_Table-Unnamed_21
Caption: Click here for additional data file

Genes (199): BCAR1 CREB1 PSMD4 UBASH3B UBC CAT DRG1 SPRR2A TUB EVL LRRC59 YWHAH DOK2 XRCC6 GRB2 HSP90AA1 STK4 BAG1 MAPT USP7 HIPK2 TP53 CBL GJA8 CASP9 YWHAZ SRCIN1 SOCS3 ATM RAD51B CUL4A PAK4 WASF1 CDKN1B RPLP1 MICAL1 GTF2F1 CRK NEDD4L SRPK2 DDX5 RIN1 SH3KBP1 PLCG1 KRT31 MDM4 SH3BP1 PFDN4 PARP1 YAP1 HUWE1 STON2 ARHGAP17 ERBB4 CDON TRIM25 AP2A1 KIT PTGES3 PLEKHA4 ZAP70 MBP FUS BCR SOS1 SNCA EGFR SOCS1 EPHA3 NEDD9 PRKCZ CKAP4 ZDHHC16 RAD51 CEP43 JUN DAPK1 RPS6KB1 VIRMA BRCA1 TP73 PCNA PSMA7 PIK3R2 GPX1 ERBB3 ACTA1 LATS2 HNRNPM PRKN SUB1 NAA25 CBLB SQSTM1 YWHAE ANAPC15 CDK1 ABL1 JAK1 DENND2B TMPO NARS1 SPTAN1 SRC SHC1 GRB10 CUL4B FOS RAD9A ZBTB48 PAG1 RPL37 SPAG9 EEA1 SHB YWHAQ AP2B1 XPO1 LRRK1 MDM2 CDKN1A SORBS1 CABLES2 RAN HSPA4 HCK PRDX1 NTRK1 PTPN6 SLC9A2 CCND2 RASA1 GAB3 MUC1 PRKDC NCOA3 MTOR YWHAG AP2M1 SFN TOPBP1 HSPE1 CRKL CTNNB1 LARS1 SORBS2 PSTPIP1 YWHAB RYBP STUB1 ABI1 PAK2 EEF1G BMP2K NEDD4 EPHB2 RAPGEF1 PPM1B ATR PSMA4 DVL2 RB1 PDE4D DOK1 REPS1 ANKRA2 RTF2 INPPL1 ANAPC5 BCL2L1 AR EPS15 EMD PIK3R1 ILF3 EIF2A ERBB2 ABL2 SHE HSPA8 MSH5 NFKBIA GRAP2 RFX1 EWSR1 MAVS SHD HSPD1 FBXO7 DDB1 RPS21 YTHDC1 ABI2 WRNIP1 PDGFRB NCK1 VAV1 TERF1 SPTA1
Column: Table_2.xlsx-S2_5_BioGRID_Table-Unnamed_28
Caption: Click here for additional data file

Paper: PMC9158132 (part 1 of 2)
